Source: Rummagene, which extracts columns of genes from supplementary tables. Genes are given as human symbols even where the study used another organism, and not in the table's order.

Genes (19): APEX1, BRCA1, BRCA2, BRIP1, CCNA2, CCNB1, CCND1, CCNE1, CDKN1A, ERCC8, FANCA, FANCD2, FEN1, FOXO4, LIG1, PCNA, PSMB4, RAD51, UBC
Column: 41420_2025_Article_2615.nxml-Table_2-Gene

Genes (52): ABCC5, ABHD4, ACTA2, AGFG2, AKR1B1, AKR1C3, ANKRD1, ARG2, BCL6, CCL2, CENPH, CLDN15, CLIP2, COQ3, CYP1A1, DRAM1, EPHX1, EXOSC9, FOXO4, GDF15, GEM, GFPT2, IDH2, IDUA, ITGA10, KIAA0513, KIF11, KIF20B, MKI67, MRPS6, NPAS1, PAQR5, PC, PGM2L1, PINK1, PNPLA6, PPP1R3F, PSD4, RAB17, RBM3, RRM2, S100A3, S100A4, SLC4A11, SLC5A3, SLC6A9, SLCO4A1, SMPDL3A, SPC25, TBC1D17, TSC22D3, YPEL5
Column: 41420_2025_2615_MOESM2_ESM.xlsx-pvalue-SYMBOL

Genes (21): CD3E, CDKN2A, CEBPB, CKAP2L, CSF2, EGF, EP400, FOXM1, KDM1A, LARP1, MYC, MYCN, NUPR1, RABL6, RBL2, TBX2, TFEB, TGFB1, TNFRSF9, TOX, TP53
Column: 41420_2025_2615_MOESM5_ESM.docx-0-Upstream_Regulator

Paper: PMC12246047
